Gene lists read by software from the paper's tables and supplementary files (Rummagene). Names were converted to human gene symbols, whatever the organism studied; row order is not kept.

Genes (55): CFH ST6GALNAC4 GNE CTSA SIGLEC6 ST3GAL2 SIGLEC1 NEU4 SLC35A1 ST6GALNAC1 ST6GAL2 SIGLEC10 SELE LAMA1 ST8SIA1 ST6GALNAC5 NEU3 ST8SIA2 SIGLEC8 SIGLEC11 ST3GAL5 SLC17A5 SIAE SIGLEC15 ST6GAL1 SIGLEC9 NANS SIGLEC16 NPL ST3GAL1 ST6GALNAC3 NEU2 NAGK ST8SIA4 CMAS ST3GAL3 CD33 SIGLEC5 ST3GAL4 ST6GALNAC2 MAG ST3GAL6 ST8SIA3 ST8SIA6 SIGLEC7 ST8SIA5 SIGLEC14 ST6GALNAC6 NANP LAMA2 CD22 NEU1 SELP SELL SIGLEC12
Column: 1315FileS2.docx-0-Gene; 1315FileS3.docx-0-Gene
Caption: Click here for additional data file

Genes (52): ST3GAL2 SIGLEC10 SIGLEC6 SIGLEC14 ST3GAL3 SIGLEC7 ST6GALNAC4 ST3GAL4 LAMA2 SIGLEC16 ST6GALNAC5 SIGLEC15 SIGLEC1 NANP SLC17A5 ST6GAL1 SIGLEC8 SLC35A1 NEU1 ST8SIA2 CMAS NEU3 SIGLEC11 ST3GAL1 ST6GALNAC2 NEU4 SIAE CD22 ST8SIA4 ST3GAL5 SIGLEC9 ST8SIA5 CTSA ST8SIA6 ST3GAL6 CD33 ST8SIA1 ST6GALNAC1 NEU2 ST6GAL2 ST8SIA3 MAG SIGLEC12 CFH NAGK LAMA1 ST6GALNAC3 SIGLEC5 NANS GNE ST6GALNAC6 NPL
Column: 1315FileS3.docx-1-Gene
Caption: Click here for additional data file

Paper: PMC5873920
